Source: Rummagene, which extracts columns of genes from supplementary tables. Genes are given as human symbols even where the study used another organism, and not in the table's order.

Genes (20): FUCA1, GALC, IDUA, TPP1, GBA1, MANBA, PPT1, GLB1, GLA, GALNS, IDS, HEXB, HEXA, GAA, GUSB, SMPD1, NAGA, ARSB, MAN2B1, NAGLU
Column: 41431_2022_1119_MOESM1_ESM.docx-0-Gene
Caption: fluorimetry or liquid chromatography coupled with mass spectrometry in dried blood spots (Supplementary Tables **1**)  Supplemental material

Genes (21): MAN2B1, GALC, ARSB, HEXB, GLA, GALNS, IDS, TPP1, NAGLU, SUMF1, GLB1, IDUA, LIPA, NPC2, FUCA1, HEXA, GAA, NPC1, GBA1, GUSB, SMPD1
Column: 41431_2022_1119_MOESM1_ESM.docx-5-Gene
Caption: fluorimetry or liquid chromatography coupled with mass spectrometry in dried blood spots (Supplementary Tables **1**)  Supplemental material

Genes (120): PPT1, PEX12, APOB, CLN5, PAH, PEX2, CETP, PSAP, CTNS, G6PD, ANTXR2, G6PC1, GAA, CLN3, HGD, SLC7A7, HSD3B2, AGXT, PHKB, SLCO1B1, NPC1, MFSD8, GALT, PPOX, CYP19A1, UROS, CLN6, ARSA, ACAT1, BCKDHB, HCFC1, AGA, LPA, CPT1A, GUSB, ALDOB, OTC, LIPA, GALK1, GLA, FAH, ABCD1, GALC, GNPTAB, GYS2, AGL, CBS, ABCA1, TPP1, LDLR, IDUA, ASS1, MMAB, HEXA, ALPL, MMUT, LAMP2, ASAH1, SLC2A2, ABCC2, MMAA, APOC2, SMPD1, PEX1, GNPTG, FECH, PKLR, MMACHC, UGT1A1, ARG1, GBA1, SLC3A1, CPOX, ABCG8, CYP21A2, SGSH, ARSB, SLC7A9, NPC2, PYGL, NAGLU, HPRT1, FBP1, PEX5, SUMF1, IVD, SLC2A1, NEU1, HGSNAT, GLB1, PEX7, ATP7A, ABCD4, CLN8, HFE, SLC37A4, ALG3, ASL, DPYD, ENPP1, ABCG5, LPL, ALAD, HMBS, CPS1, BCKDHA, PHKG2, PEX10, MAN2B1, GALNS, FUCA1, HEXB, EPHX2, PGK1, IDS, ABCB4, BTD, PHKA2, DBT, ATP7B
Column: 41431_2022_1119_MOESM1_ESM.docx-6-Gene
Caption: fluorimetry or liquid chromatography coupled with mass spectrometry in dried blood spots (Supplementary Tables **1**)  Supplemental material

Paper: PMC9437014
